Paper: PMC2635882
Gene lists read by software from the paper's tables and supplementary files (Rummagene). Names were converted to human gene symbols, whatever the organism studied; row order is not kept.

Column: 1756-9966-27-82.nxml--Gene_Symbol
Caption: section of the discussion; we summarized the remaining genes and their functions in table **3**  Summary of the expression changes of apoptosis related genes for the single substances (TRD 250 μmol/l, TRAIL 50 ng/ml) compared to untreated cells and the combination therapy compared to Control, TRD and TRAIL treated cellsNFKBIAHSPA1A/BSGKGADD45AARHGDIAPPP1R15AMYCAXLMAP3K14BIRC3CALRDUSP1JUNIRF1TNFAIP3BAG5CLK4METMCL1MAP3K1CASP2
Genes (20): TNFAIP3 MYC MCL1 CALR MET BIRC3 PPP1R15A AXL NFKBIA CLK4 SGK1 MAP3K14 ARHGDIA DUSP1 GADD45A CASP2 JUN BAG5 MAP3K1 IRF1

Column: 1756-9966-27-82.nxml--Gene_Symbol_1
Genes (35): TIE1 NFKBIA AXL EGFR DUSP3 ARHGDIA MCL1 CASP8 LYN TNK2 CALR BID BAX ACIN1 TIA1 PPP2R1A TNFAIP3 PPM1B IRF1 CD44 DAPK3 HSPA9 FER CUL2 ACTN4 BCL2L1 MAP3K5 CHUK LUC7L3 JUN PPP2CB IKBKG TP53 FAS PEA15

Column: 1756-9966-27-82.nxml--Gene_Symbol_2
Genes (63): ENO1 AXL CDKN1A BIRC3 RYBP RPS3A SIAH1 BCLAF1 MAP2K4 JUN ABL2 CHUK PPP2R1B LUC7L3 IRF1 CFL1 TIE1 RIPK2 PPP1CA SGK1 BCL2L1 API5 BAG5 HTT CASP2 MCL1 SOCS2 LGALS1 FAS CUL4A NEU1 PPM1D TIA1 ARHGDIA CASP8 WEE1 MYC LITAF MYO18A CUL2 GSTP1 PPM1G ACTN4 PPP1R15A CLK4 MET PAWR CLK1 DUSP5 BTG1 MAP3K1 NFKBIA EPHA2 TNFAIP3 CASP7 PPP3CC FADD CALR GADD45A PINK1 DUSP10 DUSP1 FOXO3

Column: 1756-9966-27-82.nxml--Gene_Symbol_3
Genes (58): PHB1 PPP2R1A DHCR24 DDR2 DUSP1 ABCA2 FYN BCLAF1 SIPA1 RELA FGFR1 IRF3 TFG TYRO3 YWHAH LTBR DNM2 PPM1G TP53 YES1 MYO18A CTSB TIMP3 ARHGDIA LITAF DUSP5 ACIN1 TYK2 MCL1 IRF1 JUN GSTP1 FXR1 WEE1 PPP4C CASP7 TIE1 MET SART1 CUL4A DOCK1 TNFRSF1A TNFRSF25 PDCD4 TRAF4 RYK PPP1R15A BAK1 ERBB2 E2F1 IRF2 NFKBIA CUL2 ACTN4 AXL EPHB2 CSK CASP8

Column: 1756-9966-27-82.nxml--Gene_Symbol_4
Genes (48): FOXO1 NFKBIA EGFR PPP2CB API5 JUN MAP3K14 PPP1R15A BTG1 MCL1 NFKB1 FOXO3 NEU1 BAG5 GADD45A SGK1 TNFAIP3 CASP8 IKBKG TNFRSF10B MYC CALR HELLS DUSP1 TP53 LUC7L3 MET GSTP1 BIRC3 CASP2 ANXA4 CLK1 DUSP10 ARHGDIA DUSP3 RYBP DAPK3 AXL IRF1 BCL2A1 MAP3K1 BCL2L1 CLK4 RAD21 BCLAF1 BAG1 PPM1D SOCS2
